Paper: PMC12007565
Gene lists read by software from the paper's tables and supplementary files (Rummagene). Names were converted to human gene symbols, whatever the organism studied; row order is not kept.

Column: sciadv.adq0334_sm.pdf-3-Genes
Genes (8): FASN GFPT1 GNPNAT1 NAGK PGM3 SCAP SCD UAP1
